Paper: PMC6375943
Source: Rummagene, which extracts columns of genes from supplementary tables. Genes are given as human symbols even where the study used another organism, and not in the table's order.

Column: 41598_2018_38224_MOESM1_ESM.docx-5-Name
Caption: processes and were highly enriched for receptors, consistent with MM (see Supplementary Material, Tables **S1**)  Supplementary material file
Genes (40): AKT1 LYN STAT3 PLSCR1 TGFBR1 TRAF2 PPARA RAF1 YWHAZ JAK1 TBP EP300 JUN HSPA5 GSK3B CSNK2B CTSB TNFRSF1A AFDN HLA-A PRKACA CSNK2A1 SRC SMAD3 APOA1 TP53 VCAN CD81 GRB2 ITGB1 ACTN1 RAB5A VTN CASP8 HCK CDKN1A EEF1A1 CREBBP RXRA LCK

Column: 41598_2018_38224_MOESM5_ESM.xlsx-Critical_driver_node_comparison-S3_Comparison_between_critical_driver_nodes_among_uninfected_and_infected_network_for_MDS
Caption: node status even after HIV-1 infection (Supplementary Material, Figure S1A, and Supplementary Data File **3**)  Supplementary data file 3
Genes (227): ACP1 TGFBR3 MLLT1 ERCC3 FGR CD27 OASL BDKRB2 LDLR MAD2L2 EIF3E VCL CRP TM4SF1 MET IL2RA PTPRJ SPG21 ZBED1 ITGB6 RAB9A NCR1 DCN TMEM11 CNR2 CCR8 IL15RA CCNB1 RPS6KA5 HTR2B GAST TLR4 DRD3 IFT172 LEF1 TTF2 PTAFR RAN IFNGR1 CD1D FCGR3A SOD2 PARD3 IGF2R POMC RAC1 FCGR3B OPRK1 PTK2 HDAC2 MMP9 FPR2 CHGB TNFRSF8 MT-CO1 TFRC CD151 SIRPA CD247 TRA2B APBA1 NPPA HTR1A FGF9 TRHR IL31RA CCR9 CERS2 ARF6 CD63 TLR5 STX8 CHMP2A CD8B MAP3K14 CCR4 ADGRB1 HTRA1 TREM2 FPR1 PRDX1 ISL1 DNAJB1 YWHAE NCR3 TF AP2B1 CSF1R CFTR MRC1 F3 CCR3 EMG1 APOB CASP7 ANGPTL1 B2M AR LRIF1 SMURF1 TBC1D4 CNTNAP1 CDKN1B YWHAB NPR3 ITGA8 KAT5 TNFRSF10C PSMB1 YAP1 IL1R2 GRM3 GPC1 ADRA1A PTPRC MESD FOXP1 BAX PFN2 EDNRB APOE MYD88 LBP GFRA1 EFEMP2 TLR7 GNAO1 FZD1 C3 TREM1 UBL4A P2RY1 SMARCA4 POLR2C IL7R PARP1 CLEC4M MAP1S HLA-DRA PVR CXCR3 FN1 CALR KLRK1 IFNAR2 CD46 LMO4 CCR6 CTTN SCTR LTBR ITGAX TNFRSF1B PDGFRB HNRNPH3 FYN NR4A1 TACR2 ZNF598 DDX20 ROBO4 SHBG PIK3R1 AGT RNF4 SNRPD2 HNRNPK CSF2RA SYNGAP1 RPS6KB2 TNFRSF10D CBL NFATC2 E2F1 ITGAL CDKN2A CXCR5 IL6R CMKLR2 CD40 CD53 TLR6 TLR8 IL1R1 CCR5 ARHGDIB PRMT5 EXOSC4 NXF1 GPR135 MBP GLI3 TRAF4 TRD PTGER2 PSMA5 TRIM5 RNF11 MSX1 GRIN1 STAU1 ATM IRS1 BMPR1A IL13RA1 KIR2DL2 NRCAM OSMR CD2 CCR7 LILRB1 WAS TRIM11 PXN AP1M1 MAFK THBD TNFRSF9 TSPAN4 PDIA3 PRRC2A RASA1 PTPRO GPR183 CD28 HSPG2 TNFRSF10A

Column: 41598_2018_38224_MOESM5_ESM.xlsx-Critical_driver_node_comparison-Unnamed_1
Caption: node status even after HIV-1 infection (Supplementary Material, Figure S1A, and Supplementary Data File **3**)  Supplementary data file 3
Genes (636): FURIN PEX5 CDK3 CNOT1 PTPRD PLXNB1 NRXN1 MYC ABHD16A PRKAR2A SUMO4 PRSS23 RHO WWP2 LPAR1 SOX10 TNFRSF1A MUSK CDKN1A PRPH2 DXO NCBP1 GPR26 PRKG1 NOTCH2 TRG PLCG1 GUCA1B TAB1 SPTBN2 ACTB CASK RGS2 MAP3K20 SDCBP2 MED10 PTPRM HOXA13 DAB2 LRP8 NPY5R PTN KIR2DS4 MMP14 LILRA3 CCDC85B FFAR1 SETDB1 ITGAM PDCD6IP GADD45G CCNDBP1 GPR17 UBTF TRIM28 NR1H2 SNAPIN MAGED1 GRB2 DRD1 MPHOSPH8 MCHR2 MAS1 KNG1 TRAF6 SMAD1 ITGA9 TNFRSF6B CDK5 SORL1 CNTFR LRP3 EPHB1 CAV1 ADRA1D B9D1 KLRC4 HGS SOS1 PTPRH CRMP1 MAP3K10 PRKAR1A CSNK2A1 TP53 C8orf33 MERTK CALCRL EPHA1 ATXN1 GFRA2 DVL2 A2M GPR39 GNAS PRNP HLA-A IL5RA SLC35F6 RARA PLXNB3 SCAND1 PDGFRA DCTN2 PCNA CLIC1 PRKCA EPHA2 HTR1F SMN1 NKX2-5 OPN1LW OBSCN NTSR2 NR5A1 RBPMS CSF3R TNFRSF17 LRP12 ADGRL1 EPHA3 MC3R CELSR3 PDE6D EEF1D DDR1 KCND2 HLA-C NTAQ1 GAD1 S1PR2 SUMO2 CASR PIK3CA IL10RB MAPK3 SH3GL1 LANCL1 ADRA2C EP300 GRM6 PTH1R NRXN2 XRCC6 USP33 SMAD9 ITGA7 PTGDR S1PR5 TNFRSF21 MC1R KRT5 EZH2 LRP1 CTNNB1 GHSR TUBB3 IL21R PRKN COIL MRGPRX2 PTCH2 GOLM1 EEF1A1 MEIS1 BDKRB1 NEK2 HMGB1 LSM10 ATN1 HTR2C BCL2L1 ASGR2 NAIP DGCR2 FOLR1 ADRA2B SP1 TJP1 IL18R1 PLSCR1 STAT3 CAMK2A TRAF1 CHD3 IL33R SGTA SH3GL3 BRCA2 FZD6 HSPA8 CEP126 ENAH ELOB NCOA2 STMN2 IL22RA1 ACVR2B PKN1 ADORA2A KRT8 GRP HDAC3 ITGA11 TBC1D1 ERBB3 MAPK8 KLRB1 PPA1 HRH4 KPNB1 CAPN1 PPP5C TNFRSF25 CREBBP SRC MTNR1B MYOD1 MDFI EGFR IL22RA2 ANK3 PTGER3 IL16 HHIP ADGRB2 TSPAN6 ACVRL1 PLXNA3 F2 PLXND1 RTN4 EDAR HSPB3 IL36R MCM7 SYT1 HDAC1 IL13RA2 AVP EZR HTR3A LRRC23 CCKAR RAB27A CD81 NOTCH3 RACK1 TNFRSF13B TNFRSF19 ACTA1 HSPA5 ESR1 TSPAN3 MSTN GSK3B IL1RAPL1 CASP3 CD93 IMMT NDUFA2 NTSR1 KRT15 BMP4 PPP1R16A MAPK1 SSTR4 CCL5 ACTC1 GCGR CALM1 TSPAN15 XCR1 BMP1 BTK JUN BMPR1B MKRN1 SMAD7 RXRA TEK GPR143 KIT PPBP VTN MAPK14 IL3RA SSX2IP DNMT3B RAP1A NCOR1 UBXN11 NCSTN RXFP1 AMFR ZC3H15 TRIP6 CHRM2 PDZK1 RYR1 NME1 ZNF512B FEZ1 IL12RB1 CELSR1 VIPR2 GABARAP CBR3 TRAF2 PRKCD CCR2 EPHA6 PRDX3 ST3GAL3 TGFBR1 BTRC ITGB1 PLK1 IL17RB F10 ITSN2 HTT MAP3K5 P2RY2 EGR1 PRLHR TK1 DLG1 KPNA2 LYN PTPRN2 HCK HCRTR1 KIR2DL4 TRIM41 L3MBTL1 APP PTH2R TOM1L1 YAE1 RGS9 FFAR2 ARHGAP1 YWHAG RTN4R EEF1G RIBC2 PRKACA CELSR2 NECTIN4 LRP10 GOPC P2RY12 EPHB4 GNB1 NR2E3 GNRHR PLPPR3 STRN4 SORT1 DDR2 SMAD3 YWHAZ STX1A PICK1 TACR1 SMURF2 GLP2R CRK SELL FCER1G FGFR3 NCK1 MEGF11 HTR7 KIR3DL2 DRD4 GALR1 UBE2I HCRTR2 DMTN RFX1 LCK GPR37 NTRK3 PSTPIP2 ACVR1 BZW2 CHMP5 ADIPOR2 PCSK6 KREMEN1 HTR6 MAP2K5 JAK1 DLG4 TNFRSF13C KIR3DL1 ATF7IP PPL SCARB1 DTX3L ITGB8 LTB4R PLXNB2 MPL PTPN11 TNFRSF11B NPFFR1 SELP EIF6 DPP4 POU2F1 PIK3CD GPR151 FZD3 S100B ZHX1 CASP8 PRLR GABBR2 MAP1A RAB5A ARPC3 CASP2 FGFR2 ITGAD NSG2 LRP2 OPN4 CHRM4 DYNLL1 LSM8 C6orf47 BMPR2 VCP UBQLN4 CRHR2 ZMYND19 OXTR ITGB1BP1 ELANE HRAS PFKM MAPK6 COL2A1 CLEC5A KLRC2 PLA2R1 PABPC1 FGFR1 PTPRT GPANK1 TPD52L1 AP2M1 ADGRL2 NPR1 ACKR1 FZD7 EWSR1 OPN1MW PRPF40A HTR2A GPR108 ARRB1 NOS1AP CHRM5 TSG101 INSRR ITGAE NCR2 FBXW7 YWHAQ SKIL MAGI1 ARF1 EIF2AK2 UBQLN1 VCAN SHC1 CD82 TNFSF11 PHYHIP PARD6B PROCR ATP5MF ITGA2 CTBP2 IL9R MMP2 CLOCK NTRK2 PPP2CA MCHR1 WNT1 ACTN1 IL18 ACTR2 GPRC5C ADCYAP1R1 ITPR3 PLXNA2 UNC119 IFNLR1 IL18RAP MC2R DPY30 EPHB2 ITGA1 DRD5 SRF AVPR1B EPHA4 AVPR2 ACTG1 NRP2 RGR KIFBP ACVR1C TFR2 NOS1 BCL10 CLEC1B AMHR2 MYOC TNFRSF12A PIP5K1B TGFB1 TUBA4A BNIP3L GUCY2C APOA2 H4C14 SIGMAR1 KIR2DL1 FGF2 CHRM1 ATP6AP2 TNNT1 TIE1 DNAJA1 EPHA8 RXFP2 TLR3 NGFR ROBO2 NRXN3 GNAQ GHRHR NPR2 KLRC3 LHCGR OPRL1 LRRC4C MC5R PORCN GRM2 POLR1A ROM1 HTR1B KIR2DS1 PTPN6 TACR3 ZNF446 MOB1A IRAK1 STX6 NOTCH4 LILRB4 IL27RA EPHA7 KISS1R PTPRG PIN1 BAMBI PTK2B ROBO1 ADIPOR1 ZBTB16 ANK1 TLR10 GOT2 EPHA5 BAG6 HSP90AA1 CTBP1 BRCA1 EED SMAD4 MAPK8IP2 NUDT3 UBE3A CDC37 TYRO3 EXOSC10 PPARA LPAR2 STOM MAGEA11 NHERF1 KRTAP4-12 SMAD2 GPRASP1 C3AR1 ITGA5 DDX24 VLDLR ADORA2B CTSB ABL1 FZD8 ARNT CD4 PAX6 TENT5A RB1 AKT1 DRD2 EDA2R AFDN ITGA10 LRSAM1 RRH RAF1 S1PR4 F2RL3 TBP PPP3CA CSNK2B APOA1 CORT LPAR3 IL11RA CRX HRH2 C5AR2

Column: 41598_2018_38224_MOESM5_ESM.xlsx-Critical_driver_node_comparison-Unnamed_2
Caption: node status even after HIV-1 infection (Supplementary Material, Figure S1A, and Supplementary Data File **3**)  Supplementary data file 3
Genes (42): EPS8 GRK5 VIM TTN STAT2 SERPING1 TNFRSF14 SRSF2 CREB3L3 DST RAB5B ITGA3 ECT2 POLDIP2 MYO7A FBL TUBA1A RAB3IL1 NR2F6 WASL ASGR1 ACAP1 HCFC1 MYO15A CD5 NDN TRIM39 NOL12 DAZAP2 MSN PCBP1 EPB41 RFXAP DNM2 RABAC1 ENO2 SKP1 UPF1 IAPP PMCH COL4A3 BATF

Column: 41598_2018_38224_MOESM5_ESM.xlsx-HIV_infected_critical_nodes-S3_Comparison_of_HIV-1_critical_driver_node_targets_among_normal_and_HIV-1_infected_network_for_MDS
Caption: node status even after HIV-1 infection (Supplementary Material, Figure S1A, and Supplementary Data File **3**)  Supplementary data file 3
Genes (189): PTGER2 TREM1 FGF9 KAT5 CCR9 ITGAL FPR1 CBL ARHGDIB CHMP2A SNRPD2 RPS6KA5 CD8B HLA-DRA CD247 GRM3 CCR7 HDAC2 DDX20 AGT ITGB6 FGR YWHAE STX8 LRIF1 NR4A1 IL1R2 PDIA3 TNFRSF8 CNR2 CD63 NRCAM CALR CCNB1 SMURF1 POMC ITGAX DNAJB1 CLEC4M TRIM11 TLR5 RAN ATM VCL OPRK1 IL6R CCR5 TBC1D4 IFNAR2 APOE BDKRB2 CNTNAP1 RAC1 TNFRSF10C MLLT1 TNFRSF1B OASL CD28 PSMB1 PIK3R1 EIF3E GPC1 TF TGFBR3 IL1R1 YWHAB ZNF598 ITGA8 AP1M1 C3 CERS2 MAP1S TLR6 THBD P2RY1 APOB OSMR LILRB1 TFRC FCGR3B PVR CRP F3 TSPAN4 RAB9A MT-CO1 KLRK1 POLR2C MAP3K14 EMG1 CSF2RA MYD88 CCR4 MMP9 PARP1 LEF1 TM4SF1 IL15RA TRHR TNFRSF9 IL13RA1 CCR6 NCR1 KIR2DL2 FYN TRAF4 PTPRJ GPR135 AP2B1 NPR3 CDKN1B WAS IL31RA FN1 CCR3 CD151 PTPRO CSF1R SOD2 LBP RPS6KB2 ADGRB1 IGF2R NCR3 PRDX1 PFN2 PDGFRB CD2 CTTN BMPR1A CXCR3 PXN TMEM11 CD27 PSMA5 CCR8 ERCC3 CASP7 TNFRSF10A IL2RA CD46 TLR7 LTBR HNRNPH3 FPR2 PTK2 ARF6 GRIN1 UBL4A HTR2B CMKLR2 CD1D FCGR3A CDKN2A TRIM5 MRC1 SMARCA4 TLR8 CD53 TLR4 NXF1 CXCR5 ROBO4 HSPG2 FZD1 ANGPTL1 PRRC2A GNAO1 LDLR HNRNPK TNFRSF10D MESD TTF2 E2F1 TRA2B GFRA1 TACR2 PTAFR EDNRB GPR183 PTPRC STAU1 TREM2 B2M NFATC2 IFNGR1 BAX IL7R CD40

Column: 41598_2018_38224_MOESM5_ESM.xlsx-HIV_infected_critical_nodes-Unnamed_1
Caption: node status even after HIV-1 infection (Supplementary Material, Figure S1A, and Supplementary Data File **3**)  Supplementary data file 3
Genes (245): AP2M1 ANK1 ACVR1 ZNF512B CLOCK ITGA5 TJP1 CALM1 TRIM28 SRF KPNA2 CHD3 PPP2CA IL18 ACTN1 PTH1R RAP1A POU2F1 ACTB TGFB1 EEF1D PRKAR1A CREBBP MYC AKT1 MAPK8 ACTG1 ELOB CD82 HRAS KIT HMGB1 GABARAP SMAD1 JAK1 TRAF6 EZH2 FURIN SELP SMAD4 EIF2AK2 MAPK1 ST3GAL3 OPN4 CTBP1 HGS JUN CSNK2A1 DDX24 PABPC1 VTN SMN1 MUSK SDCBP2 LCK DLG4 NGFR CASP8 NRXN1 PRDX3 ATXN1 MAPK6 GOLM1 ITGB1 VCAN FEZ1 SMAD9 LYN ACTC1 PRKG1 DRD1 IRAK1 MCM7 SRC BTRC GNB1 HCK AFDN PLCG1 KIR3DL1 CAMK2A HTT SETDB1 SP1 A2M SPTBN2 BMPR2 EEF1G PPP3CA GAD1 ESR1 TGFBR1 PKN1 PFKM SMAD2 HSPA8 HSP90AA1 TP53 TRAF1 CHMP5 HLA-C PTPN11 ITGAM CASP3 DLG1 DNAJA1 FCER1G DNMT3B RAF1 MAP3K5 PPARA PIK3CD CTSB RAB27A BCL2L1 WNT1 SMAD7 RARA NEK2 CD4 TNFSF11 RAB5A EWSR1 LPAR3 PLSCR1 TRAF2 CSNK2B PRPF40A NOTCH2 TUBA4A PRKACA HDAC3 BMP1 DAB2 ZBTB16 UBQLN4 NCOA2 NHERF1 NOS1 MAPK14 MAP1A KPNB1 NME1 EXOSC10 TFR2 STAT3 RTN4 ITPR3 APOA1 EEF1A1 IL18R1 CDC37 TNFRSF1A H4C14 PLPPR3 TUBB3 LPAR2 PTPRN2 CAPN1 F2 FGF2 MMP2 EP300 PIN1 DCTN2 TBP NCOR1 TSG101 ITSN2 EPHB2 HSPA5 LRP1 KLRC2 ARF1 CAV1 PTK2B IL22RA1 LRSAM1 PCNA EED BTK RYR1 PIK3CA EZR ACTA1 PPBP DPP4 YWHAZ SGTA CD81 DYNLL1 RB1 CTNNB1 ADORA2A UBE2I CDKN1A IL16 APP ABL1 BMPR1B RXRA EGFR PRKCD XRCC6 PRNP VCP TOM1L1 MDFI SHC1 CCL5 NUDT3 ROBO1 GSK3B MAPK3 YWHAG PRKAR2A NCK1 YWHAQ SELL UNC119 ARRB1 ANK3 PCSK6 PDCD6IP RGS2 SMAD3 HDAC1 GRB2 NRP2 PRKCA SUMO2 BAG6 HLA-A STX6 HOXA13 EGR1 MMP14 BRCA1 CLIC1 CDK5 ELANE RACK1 NTRK3 SIGMAR1 PLK1

Column: 41598_2018_38224_MOESM5_ESM.xlsx-HIV_infected_critical_nodes-Unnamed_2
Caption: node status even after HIV-1 infection (Supplementary Material, Figure S1A, and Supplementary Data File **3**)  Supplementary data file 3
Genes (23): COL4A3 UPF1 RABAC1 NOL12 TNFRSF14 CD5 SRSF2 DAZAP2 VIM PCBP1 EPB41 EPS8 TUBA1A DNM2 SERPING1 STAT2 ACAP1 HCFC1 ITGA3 MSN WASL SKP1 ASGR1
